Gene lists read by software from the paper's tables and supplementary files (Rummagene). Names were converted to human gene symbols, whatever the organism studied; row order is not kept.

Genes (10): CYLD FADD IL10 IL2 IL4 IL6 MLKL RIPK1 TNFRSF1A TRADD
Column: TVEQ_A_2695104_SM7508.docx-3-Gene

Paper: PMC13537054
